Paper: PMC5161654
Gene lists read by software from the paper's tables and supplementary files (Rummagene). Names were converted to human gene symbols, whatever the organism studied; row order is not kept.

Column: v1.xml-Table_1-gene
Genes (10): CCDC127, DPY19L2, LRRC37A, RANBP2, SMN1, SPATA31A1, SPDYE1, TBC1D3, TRIM51, ZNF790
